Paper: PMC9892829
Source: Rummagene, which extracts columns of genes from supplementary tables. Genes are given as human symbols even where the study used another organism, and not in the table's order.

Column: MOL2-17-238-s002.xlsx-Table_S5-Gene_name
Caption: Phenomenex, Torrance, CA, USA. The labelling schemes per sets can be found in Tables **S1–S3**  Table S1. Labelling scheme for three TMT‐10 sets for experiments of proteomic profiling of BT GSCs, the T98G line, and the astrocyte line. Table S2. Labelling scheme for one TMT‐16 set for experiments of proteomic profiling of HGCC GSCs. Table S3. Labelling scheme for one TMT‐10 set for experiments of proteomic profiling of GBM tumor tissue. Table S4. Clinical data of patients that originated the 6 BT GSC panel (all untreated primary glioblastomas, WHO grade IV gliomas), and GSC classification. Table S5. Common GSC markers used for hierarchical clustering in Fig. S1A. Table S6. Correlation between mRNA and protein expression of genes in GSCs detected both with RNA‐sequencing and HiRIEF LC–MS/MS. Table S7. Correlation between mRNA and protein expression of genes in CPTAC GBM tissue detected both with RNA‐sequencing and LC–MS/MS. Table S8. Proteins included in the GSAPS signature, i.e., consistently differentially expressed in all the GSCs as compared separately to the astrocyte and T98G line. Table S9A. STRING analysis of protein–protein interactions of proteins included in GSAPS. Table S9B. STRING cluster analysis of GSAPS proteins based on k‐means, assigning 10 clusters. Table S10. Gene set enrichment analysis of the proteins included in the GSAPS signature, gene sets included in the MSigDb C2 databases – REACTOME and GCP. Table S11. Gene set enrichment analysis of the proteins included in the GSAPS signature, showing enriched gene sets included in the MSigDb H database (hallmark processes). Table S12. Gene set enrichment analysis of the proteins included in the GSAPS signature, gene sets included in the MSigDb C5, GO (Gene ontology) biological processes. Table S13. Proteins in GSAPS targetable by drugs, according to the DrugBank. Table S14. Proteins in GSAPS targetable by drugs that are ongoing clinical trials for GBM, according to the DrugBank. Table S15. Proteins included in the refined GSAPS signature – filtering out proteins that had a different direction of deregulation in the HGCC GSCs based on log2‐fold change, compared to the log2‐fold change in the BT GSCs. Table S16. CPTAC data used for survival analyses. Age, sex, BMI, tumor size, and Wang and multiomic subtypes (as classified by the CPTAC consortium) are included. Table S17. Non‐canonical peptides discovered with a proteogenomic analysis of the BT GSCs, with annotation which match to non‐canonical proteins reported in Chen et al. (2020). Table S18. Differentially altered novel peptides between the GSCs (n = 18) compared to controls – T98G and astrocyte line (n = 6)  Click here for additional data file
Genes (60): ATRX, EFNA1, ID1, GLI1, EZH2, DKK1, TGFB1, TGFBR1, OLIG2, MSI2, PTEN, SALL2, L1CAM, ZFX, EGFR, CD44, NES, FUT4, NF1, IDH1, BMP2, SOX2, TERT, EPHA2, MYC, NFKB1, FOXM1, PLXND1, MET, HOXA10, MSI1, TGFBI, PLXNA2, ZFHX4, FOXG1, NOTCH1, BMP4, SOX4, PDGFRB, EPHA3, SEMA3C, CDKN2A, PROM1, TP53, POU3F2, PLAGL2, RB1, IL6, STAT3, TNFAIP3, ASCL1, BMPR2, NANOG, TGFBR2, BMI1, PIK3CA, PDGFRA, SOX9, KMT2A, BMP6

Column: MOL2-17-238-s002.xlsx-Table_S8-Gene_name
Genes (521): PHC2, MPZL1, STC2, TOP2B, BAG3, LAP3, WWC2, SRSF9, TOM1L1, KIRREL1, RPL17, SEC23IP, TANC1, MTHFD2, COL18A1, SYNPO, WASHC1, CCPG1, MAPK14, CHAMP1, MYLK, ITCH, SNRNP27, PCOLCE, HNRNPU, ECHDC1, ADGRL3, ZC2HC1A, MFSD1, GBE1, SAFB2, VPS26A, NOVA1, CLCN2, ZMYM2, RLBP1, WASHC5, ATF7IP, EDIL3, FAM114A1, TPD52L2, MDH2, RPS6, S100B, NEDD4, YLPM1, PLEKHA5, RIPK1, SLC7A5, CASTOR2, RHBDD2, MICAL2, ELAVL1, GCC2, ZSCAN21, HNRNPA2B1, NEK7, DCLK2, KIF21A, ANXA2, SMC5, RPL27, QKI, TRIM21, RB1CC1, ARID5B, DNAJB4, RPL23A, RBM25, USP25, DSTN, TNRC6B, TGFBR2, TARS1, ARHGAP10, CCDC9B, VASP, PTPN14, LIG3, DPYSL2, H1-4, KIF1C, ARRB2, LNPEP, SF3A1, ITIH3, KIAA1958, USP3, S100A11, NCEH1, TMOD3, FLNA, DHX29, GBP1, HMGCS1, TMEM209, STK38, CMIP, PNN, KRT18, CHD7, DHX9, SSH3, TRADD, CSPG4, YWHAG, MVP, EPHB3, SP100, MCF2L, UAP1, FLNB, WDR82, PI4K2A, GOT1, PDLIM2, ANXA5, SLC39A14, MAP3K1, FREM2, PDLIM7, EML3, SLC34A3, ITGA1, ARID2, PDS5B, PELO, BICC1, COL5A2, HIP1, SLFN5, PCK2, GAB1, SEPTIN9, MARCKS, MGAT4B, MTCL2, YWHAZ, RPL11, STMN1, ABCC3, ACTN4, COPZ2, PGRMC2, TGIF1, ATG5, ERBIN, SMARCD1, TRIM26, PARVA, SYNJ2, NRP1, NCALD, DHPS, CBX3, HDLBP, TTC28, HIF1AN, ARID1A, PHLPP1, ATP2B1, PTPRJ, ATP8B1, HMGN2, OXR1, KBTBD2, HEBP1, KHDRBS1, BAG2, SALL1, RASSF2, CBLB, CUL4B, EHMT1, DAB2, NUDT1, CBX5, DUSP3, CD2AP, ASH2L, OAT, SLC25A24, CAPN2, SKIC2, PHF21A, RPS21, UGDH, BAZ1A, CLIP1, LMNB1, TMED4, NFS1, CGGBP1, PHLDB2, PNMA8A, SPECC1L, STIM2, ZNF326, RAB32, IKBIP, AKAP9, STK24, FKBP7, DDX17, RSF1, GMDS, RPL10A, CTIF, NUDCD1, STT3A, ACOT9, BCAT1, RPS20, ZEB2, LUZP1, ERRFI1, FAM120C, ZNF800, SLC16A7, AGAP3, CASP8, GSTZ1, EIF1, NUMA1, PRP4K, SLC27A1, GBP2, CCN1, SLAIN1, NT5DC1, LAMB1, DEGS1, RPL3, PFKP, IGFBP2, FABP7, COL7A1, APC, GOPC, SETD2, HOMER1, KHSRP, PDGFRB, PDXDC1, CASP1, LASP1, CAV1, TRIM28, JAM2, MLC1, WARS1, RAB30, ING1, RAD21, HNRNPLL, RRAS, TMX1, MAP2, PSMC5, MALT1, CES1, GLYR1, TBC1D22A, MBD3, ARNT2, ETF1, KANK1, SCRN1, ZNF428, PARP2, SLC16A3, CALCOCO2, MYO1C, CTDSPL2, ATP11C, ASPH, GTPBP1, BICD2, SMC1A, GET3, WRN, KMT2C, RPL15, ANXA11, GAB2, MSI2, CDC42EP3, NONO, SYNE2, ZNF622, ZNF100, SALL2, SMTN, TPRG1L, PRRC2B, ROBO1, LACTB2, SART1, ATG16L1, CTSL, SOX13, LDLRAP1, B4GALT1, DENND2A, CIZ1, RPL18, HNRNPDL, SYNJ1, PLEC, MET, NXN, FHL2, CPNE2, LRRC4B, RPL5, EXTL3, LRRFIP1, EHD2, MYEF2, AP3B2, TUFT1, SOX2, SNRNP200, PFN1, RBM5, VCL, RPS2, RARS1, EHHADH, SKIC3, COPG1, TRIM16, WNT5A, FHOD1, PDCD10, CLIP2, NF2, ALDH6A1, RAB27A, BCL9, MATR3, LSM7, PTN, SNTB2, MMP2, MME, SMARCA5, ATP7A, PIP4K2C, RABL2B, CNN2, SASH1, DDX23, ATP5IF1, HDAC7, MYOF, BAIAP2L1, TNS3, RIOK2, AIF1L, RCOR2, PYCARD, ARFGEF1, LOX, HMGN1, S100A10, ZNF3, PTGR1, POGZ, FHIP2A, ARHGAP18, OPTN, GLIPR1, THRAP3, PLOD2, ILK, SOX9, UXS1, GTF3C1, SPATA20, SLC3A2, SUPT16H, RBMS1, CKAP4, TAF1, BCAN, ITGB8, PAPSS2, LRIG1, JCAD, H1-2, TGFB2, STAM, UBQLN4, DNAJC21, VTN, PSME4, THYN1, NIPSNAP2, NT5C2, MACF1, PARP4, ZKSCAN1, CAVIN1, SAFB, TF, PRKCD, TNFAIP2, DTNA, RICTOR, THBS1, GFM2, P4HA2, MEAK7, C1orf21, CTSD, CPSF1, CRIM1, ARHGEF2, P3H1, CTNND2, GYPC, YAP1, TGFBI, DRG2, CUX1, TRIM24, SERPINC1, IDH1, PPIP5K2, ACOX3, SRC, CTBS, OSTF1, PSMC4, NEXN, REXO2, VAMP5, ARL1, OSBP, KDM1A, AHNAK, TPMT, PPCS, CYRIB, SLC39A8, CRISPLD2, TXNDC5, TMT1B, LACTB, MYH9, VAMP7, COLEC12, RWDD1, PPIC, SMCHD1, SHC1, GLS, SERPINB6, CXADR, CYLD, RUNX2, COPA, CRTAP, EHBP1L1, PPP2R5C, EEF1E1, HERC4, TBC1D2B, ARHGDIB, RPL8, CELSR2, GRAMD1A, TUBB2B, TBC1D2, SLC1A5, MSN, ANXA4, PRKAG2, POLE, NNMT, RPA1, LOXL2, DOCK4, FEZ1, IRF2BPL, SH3BP4, DYNLL1, FANCI, COL12A1, ERAP2, PRSS23, MFAP1, NIBAN2, PACSIN3, HSPB1, NRN1, HPCAL1, RTCA, SNX18, COL6A3, ZNF318, AGPS, WASHC3, EIF4ENIF1, HNRNPD, DPYSL4, GM2A, RRAS2, HPS3, PITRM1, ADNP, CD9, IK, ITGB3, UACA, SCPEP1, SLC25A46, RAB11FIP5, PDE4B, DOCK5

Column: MOL2-17-238-s002.xlsx-Table_S9A-node1; MOL2-17-238-s002.xlsx-Table_S9A-node2
Genes (478): ITGA1, SPECC1L, FABP7, JAM2, GYPC, RAB30, HOMER1, ZEB2, PLOD2, LUZP1, ASH2L, HIF1AN, CRIM1, BAG3, QKI, HNRNPD, CLIP1, PFN1, RLBP1, VTN, MALT1, EIF4ENIF1, CCNA2, PDE4B, PYCARD, STIM2, KIRREL1, CAV1, HMGN2, THYN1, RAD21, BICC1, DOCK4, GRAMD1A, SLC27A1, RCOR2, MDH2, ARHGAP10, STMN1, GBP2, GFM2, TPMT, PELO, GLIPR1, USP25, ATG5, PDLIM2, NEXN, SRC, KMT2C, SLC16A3, NEDD4, FANCI, ACOX3, CASTOR2, SLC7A5, COLEC12, SYNJ1, SOX2, OSTF1, PTGR1, ARHGDIB, PITRM1, APC, AHNAK, TMEM209, OAT, SNX18, FAM114A1, KHSRP, VASP, SNRNP27, ALDH6A1, GSTZ1, KIF1C, EHD2, NONO, ACTN4, MTHFD2, DPYSL2, ERAP2, LRIG1, CUX1, MFAP1, SLC25A24, NF2, TNS3, ARHGEF2, RPS2, STC2, RPL10A, COL6A3, RICTOR, PRKAG2, ATG16L1, DOCK5, RPS6, SLC1A5, LACTB2, BICD2, MACF1, PDS5B, RAB27A, NEK7, ARL1, BCAN, GLS, MBD3, KHDRBS1, STK24, PDGFRB, RAB11FIP5, RAB32, SLC25A46, NRP1, ABCC3, KIF21A, TRIM24, CTNND2, IRF2BPL, LNPEP, TBC1D22A, ANXA5, CBLB, GET3, CD9, TGFBI, VAMP5, THBS1, CES1, EDIL3, PTPRJ, P3H1, KDM1A, CYLD, KBTBD2, GLYR1, MARCKS, ZNF326, IDH1, MATR3, SMC5, RPL23A, OSBP, EPHB3, VPS26A, BAIAP2L1, LRRFIP1, CD2AP, YWHAG, MVP, GTPBP1, SMTN, HDLBP, UGDH, ATP8B1, UAP1, SF3A1, MME, MICAL2, WDR82, HEBP1, MAP2, ECHDC1, ITIH3, P4HA2, CASP1, MMP2, SNTB2, DUSP3, PLEKHA5, SOX9, PTPN14, MAP3K1, SPATA20, CAPN2, PDLIM7, ARID5B, GTF3C1, ARHGAP18, HPS3, TTC28, LOXL2, ATP7A, MYH9, DCLK2, ANXA2, NCEH1, TNRC6B, THRAP3, RPL3, S100A10, CCPG1, EHBP1L1, SUPT16H, SMC1A, FHOD1, H1-4, TRADD, CBX5, ZNF800, MSI2, ZC2HC1A, B4GALT1, SLC39A8, NOVA1, STT3A, RBM25, SRSF9, ZNF318, ARRB2, YWHAZ, VCL, ITCH, BCAT1, HNRNPLL, DHX9, CYRIB, MYEF2, CNN2, SAFB, DSTN, CKAP4, PHLPP1, GOT1, EEF1E1, STAM, COPA, RPL11, RUNX2, RABL2B, FKBP7, LIG3, ANXA11, SH3BP4, SERPINB6, HERC4, PHF21A, ITGB3, GMDS, ERBIN, CAVIN1, HNRNPU, NIPSNAP2, SMARCD1, PSMC5, SEC23IP, COL12A1, TMX1, CHD7, ATP5IF1, FLNA, LSM7, POGZ, SALL1, RPA1, CALCOCO2, SHC1, DAB2, PPIP5K2, RPL8, FHIP2A, UBQLN4, TRIM16, DHX29, SMARCA5, YAP1, HNRNPDL, NXN, HSPB1, HPCAL1, EHMT1, FEZ1, EHHADH, DDX23, CASP8, S100A11, CRTAP, MYOF, RTCA, RIOK2, SERPINC1, LAMB1, SYNPO, TMOD3, UXS1, COL18A1, WASHC3, EML3, PIP4K2C, SALL2, ANXA4, PARP4, RIPK1, MGAT4B, PHC2, H1-2, SSH3, TXNDC5, HNRNPA2B1, NUDCD1, TANC1, CMIP, MCF2L, PRKCD, RBM5, LMNB1, CTBS, RRAS, DDX17, SAFB2, IKBIP, RBMS1, SMCHD1, SART1, MPZL1, USP3, RPL18, ARID2, ELAVL1, CUL4B, GM2A, GBP1, HMGCS1, CBX3, REXO2, AP3B2, PPCS, COPZ2, PDCD10, SLC39A14, TPD52L2, TRIM21, UACA, RPL27, RASSF2, SKIC2, CIZ1, VAMP7, AIF1L, NRN1, PTN, CPSF1, PACSIN3, BAG2, SLC16A7, PHLDB2, MET, SYNE2, PSMC4, NUMA1, YLPM1, KANK1, FLNB, DEGS1, DPYSL4, AKAP9, ARID1A, PSME4, ZNF3, GCC2, ARFGEF1, MSN, NCALD, LRRC4B, EXTL3, CHAMP1, SETD2, CCDC9B, KRT18, COPG1, CTSL, BCL9, RPS20, GBE1, PDXDC1, TRIM26, COL7A1, RARS1, PCOLCE, GOPC, TPRG1L, WWC2, MYLK, PFKP, TARS1, CTIF, CTDSPL2, KIAA1958, LDLRAP1, ITGB8, LASP1, SKIC3, ADGRL3, DTNA, CLIP2, TGFBR2, ZMYM2, TRIM28, WASHC1, COL5A2, ERRFI1, MAPK14, PPIC, PLEC, MLC1, SNRNP200, OXR1, TBC1D2B, RSF1, TUBB2B, TAF1, BAZ1A, NT5DC1, PRRC2B, RRAS2, LAP3, TOM1L1, SYNJ2, PARP2, IGFBP2, RPL17, SASH1, PPP2R5C, PRP4K, TNFAIP2, ROBO1, STK38, PCK2, DNAJB4, HMGN1, FHL2, TGFB2, POLE, NT5C2, RPL5, ING1, WNT5A, OPTN, TMED4, DNAJC21, EIF1, GAB1, SCPEP1, TF, PI4K2A, RPL15, SP100, TOP2B, ZNF428, WASHC5, S100B, CSPG4, PAPSS2, MYO1C, ADNP, HIP1, CTSD, ILK, PNN, FREM2, GAB2, NNMT, PARVA, ETF1, DYNLL1, LOX, RWDD1, ZNF622, CGGBP1, WARS1, RB1CC1, IK, RPS21, DRG2, WRN, HDAC7, SLC3A2

Column: MOL2-17-238-s002.xlsx-Table_S9B-protein_name
Genes (571): PFN1, CD9, CCNA2, NCEH1, VAMP7, BCAN, PHC2, PDCD10, KHSRP, CAPN2, NT5C2, ANXA4, CTIF, MICAL2, NF2, AGPS, MATR3, LUZP1, SNAI1, WRN, KANK1, DEGS1, OSTF1, BAIAP2L1, FHIP2A, SMARCA5, CLCN2, CUL4B, PELO, RAB27A, ATP2B1, DNAJB4, PNMA8A, CRIM1, GTF3C1, RABL2B, SCRN1, SMTN, HIP1, RHBDD2, IRF2BPL, VTN, ECHDC1, SART1, IDH1, PHLPP1, YWHAG, DUSP3, LDLRAP1, LRRC4B, SKIC3, PARVA, CDKN1B, LRIG1, AIMP2, KCNQ1, FAM120C, MACF1, SCPEP1, F9, RIPK3, DRG2, CTDSPL2, PPIP5K2, TOP2B, PDXDC1, SRSF9, RPA1, TMOD3, RIPK1, CTSL, CCPG1, PSMD10, CTNND2, TRIM24, STMN1, VCL, HPS3, ASPH, RICTOR, RASSF2, BAG2, TNFAIP2, ZNF428, GOT1, TRADD, SLC16A7, HPCAL1, B4GALT1, RAB30, RPL19, VPS26A, TGIF1, SYNJ2, TOM1L1, TNFRSF1A, MDH2, TGFB1, BAZ1A, DCLK2, QKI, ZSCAN21, WASHC1, PSMA4, CPNE2, TNRC6B, STIM2, GLIPR1, NXN, EFNB2, HERC4, PTPRJ, RBX1, WNT5A, SEPTIN9, TGFBI, LMNB1, ERAP2, ADGRL3, LNPEP, AP3B2, ANXA11, MFSD1, SAFB, SLC7A5, ZNF326, SYNE2, PRP4K, H1-2, NONO, RBM25, DTNA, NIPSNAP2, SETD2, ARHGAP18, ZNF800, GYPC, HNRNPU, GAB2, PI4K2A, UACA, SLAIN1, PRKAB1, KHDRBS1, LAMB1, SPATA20, VASP, SOX13, SALL2, SLFN5, ZNF3, KBTBD2, CELSR2, DENND2A, COL12A1, CSPG4, COLEC12, HNRNPLL, ERBIN, EIF1, GOPC, ITGB8, CASP8, MBD3, LRRFIP1, P4HA2, ATF7IP, RPL3, BAG3, ITGB3, COL18A1, SSH3, MFAP1, SLC3A2, SERPINE1, ATG16L1, NCALD, S100A10, HOMER1, KRT18, ATG5, DNAJC21, ACOX3, LSM7, PITRM1, RSF1, SPECC1L, MAPK14, HNRNPDL, RRAS, EEF1E1, RPL18, MVP, FANCI, COL6A3, ING1, MAP2, PRPF19, PCK2, EHHADH, SKIC2, CALCOCO2, TRIM21, PPP2R5C, GBP1, RTCA, SF3A1, NEK7, FLNB, KIRREL1, STAM, EDIL3, NFS1, FABP7, GM2A, PIP4K2C, RPS6, LOX, TGFB3, TAB1, HNRNPL, ARID5B, GET3, TAF1, KIF1C, YWHAZ, GTPBP1, CBLB, POGZ, RWDD1, EHMT1, MTCL2, CPSF1, TPRG1L, MLC1, UBQLN4, ZC2HC1A, ARHGDIB, TF, RPL27, SLC39A14, TRIM26, MGAT4B, COL7A1, BCAT1, ERRFI1, PARP2, SHC1, RPS21, AKAP9, SNAP29, PTPN14, UXS1, HGF, VAMP5, GBE1, TGFBR2, TRAF2, TMEM209, TRIM16, DHPS, LASP1, PLEC, PPCS, WASHC3, HNRNPD, FREM2, SYNJ1, MSN, TNS3, ANXA2, ITIH3, C1orf21, APC, DOCK4, GFM2, PSMC4, ETF1, SMARCD1, RPS2, ZNF318, IGFBP2, MTHFD2, OSBP, CTBS, SLC34A3, CTSD, TUFT1, NUDCD1, FEZ1, STC2, RIOK2, CKAP4, SLC39A8, SLC27A1, ZEB2, EML3, SNX18, PARP4, PSMA3, CAVIN1, RBMS1, LOXL2, UGDH, CAV1, DYNLL1, PTGR1, PDS5B, HNRNPA2B1, COPA, NT5DC1, HEBP1, EIF4ENIF1, STK38, MYOF, KDM1A, PFKP, CDC42EP3, H1-4, LIG3, RPL10A, ATP8B1, OPTN, WARS1, BICC1, PAPOLA, JCAD, OAT, RPL17, SUPT16H, PDLIM7, NRP1, ARID2, ZMYM2, USP25, HMGN1, KMT2C, SF3A2, GCC2, RRAS2, GAB1, EIF5, STT3A, EXTL3, EHBP1L1, PSMA2, BCL9, GMDS, ILK, LACTB, MMP2, ATP5IF1, UAP1, COL5A2, ARL1, PDGFRB, MEAK7, CBX5, WASHC5, CLIP2, RPA3, MME, JAM2, CXADR, GSTZ1, HSPB1, SLC25A24, RPL23A, PPIC, MALT1, ANXA5, DHX29, SEC23IP, WDR82, SLC16A3, ZKSCAN1, GRAMD1A, WWC2, THYN1, PSMD7, NOVA1, PRKAG2, REXO2, CYLD, PRRC2B, RPL15, TPD52L2, CCDC9B, PNN, TMT1B, SRC, ARRB2, RAB32, ARNT2, PCOLCE, DDX23, DPYSL4, SOX9, HDLBP, FLNA, MSI2, PLAT, RPL5, SMCHD1, SMC5, RAD21, MYO1C, SNX3, POLE2, RPL18A, TANC1, RPN2, FHL2, MARCKS, TARS1, NEXN, CHAMP1, FAM114A1, LAP3, SLC25A46, PGRMC2, SNRPD3, MYEF2, SYNPO, TIMP1, GBP2, CHD7, TUBB2B, PACSIN3, SOX2, PTN, ITGB4, CBX3, ACTN4, EHD2, TMX1, ACOT9, SASH1, MAP3K1, PLCG1, CLIP1, CPSF3, YAP1, AGAP3, SALL1, S100A11, CUX1, ATP7A, TMED4, RPL11, MYH9, DPYSL2, THRAP3, CNN2, SNRNP27, ROBO1, ITGA1, RCOR2, TPMT, STK24, ARID1A, ARHGAP10, DOCK5, HMGCS1, PSME4, USP3, DHX9, ALDH6A1, RBM5, RPS20, ARFGEF1, ZNF622, ATP11C, SERPINB6, MYLK, KIAA1958, PHLDB2, POLE, PDLIM2, SYMPK, PHF21A, COPG1, ASH2L, SNRNP200, ARHGEF2, ABCC3, TBC1D22A, PLOD2, FKBP7, PSMD8, FHOD1, MEFV, RUNX2, IKBIP, HMGN2, PDE4B, NUDT1, RPS12, IK, PAPSS2, RPL8, MCF2L, RARS1, KIF21A, MET, SP100, PRSS23, RAB11FIP5, CGGBP1, SERPINC1, GLS, SNTB2, NRN1, MPZL1, TBC1D2B, S100B, HIF1AN, COPZ2, RAC2, EPHB3, ELAVL1, NNMT, NEDD4, CD2AP, AHNAK, SLC1A5, CASP1, PRKCD, PYCARD, CES1, NIBAN2, ITCH, RB1CC1, CYRIB, CDC6, THBS1, NFKBIA, CRISPLD2, DSTN, ZNF100, LACTB2, OXR1, RLBP1, P3H1, SMC1A, TTC28, TNFRSF10A, PHF5A, GLYR1, HDAC7, SH3BP4, TRIM28, AIF1L, BYSL, DAB2, CASTOR2, NUMA1, CIZ1, TBC1D2, CMIP, STAG2, PSMC5, YLPM1, TGFB2, PLEKHA5, BICD2, SAFB2, ADNP, CRTAP, TXNDC5, DDX17

Column: MOL2-17-238-s002.xlsx-Table_S13-Gene_name
Genes (106): S100B, TUBB2B, ANXA4, SLC1A5, TF, SERPINC1, RIOK2, MAPK14, PRKAG2, RPL3, LIG3, ANXA5, S100A10, HNRNPD, NNMT, SLC16A3, PPP2R5C, MTHFD2, RPL11, S100A11, YWHAZ, KHSRP, PARP2, GMDS, MME, RPS2, SMARCA5, NT5C2, MYLK, GLS, DPYSL2, CLCN2, PLOD2, CTSD, COPG1, UAP1, RPS6, CTSL, HMGCS1, CBX5, ALDH6A1, PRP4K, PTGR1, PFN1, PPIC, ITIH3, GOT1, DHPS, B4GALT1, ANXA2, TPD52L2, HIF1AN, TGFBR2, GLIPR1, MAP3K1, POLE, SLC16A7, LAMB1, ITGB3, DCLK2, FLNA, MAP2, MMP2, RPL23A, EHHADH, MET, HSPB1, PIP4K2C, NRP1, ARL1, GSTZ1, RIPK1, P3H1, GM2A, SCPEP1, STK38, OAT, CES1, RPL18, CASP1, MYH9, STK24, ASPH, UGDH, PDE4B, NFS1, LAP3, ATP2B1, BCAT1, RPL8, VTN, CD9, SERPINB6, PDGFRB, IDH1, DSTN, TPMT, PRKCD, HDAC7, MDH2, HNRNPA2B1, TOP2B, P4HA2, CASP8, SRC, RPL15

Column: MOL2-17-238-s002.xlsx-Table_S14-Gene_name
Genes (18): PARP2, MMP2, GSTZ1, P3H1, MAP2, MET, SRC, MAP3K1, PRKAG2, PLOD2, MAPK14, TF, PDGFRB, TOP2B, CASP1, S100B, GLIPR1, PDE4B

Column: MOL2-17-238-s002.xlsx-Table_S15-Gene_symbol
Genes (413): SLC27A1, CYLD, PPIC, YLPM1, SLC3A2, DNAJB4, LDLRAP1, LUZP1, FLNB, USP25, ZNF428, UXS1, TUBB2B, CIZ1, EML3, DSTN, NCEH1, ABCC3, PFN1, PI4K2A, BAG3, RIPK1, PPIP5K2, H1-4, SPECC1L, SP100, ZNF100, SERPINB6, ITGB8, JAM2, APC, ETF1, VASP, TRIM24, OAT, SOX13, OPTN, HPCAL1, ELAVL1, BCAT1, MSN, ARHGAP10, CAV1, KBTBD2, RUNX2, SALL2, MACF1, SKIC2, ZMYM2, B4GALT1, ACOX3, LIG3, LRRFIP1, BICC1, SMARCA5, GET3, CALCOCO2, PTGR1, STT3A, AIF1L, THYN1, WASHC5, RCOR2, STAM, SUPT16H, HIF1AN, PDGFRB, UBQLN4, NCALD, DEGS1, SYNPO, MTHFD2, TOP2B, STC2, FREM2, PHLPP1, COPG1, GAB2, DPYSL2, SETD2, SRSF9, CCN1, CTBS, RARS1, CKAP4, CTNND2, ARHGEF2, KHDRBS1, FKBP7, ALDH6A1, GSTZ1, HSPB1, CCDC9B, CHAMP1, SAFB, SPATA20, RB1CC1, CDC42EP3, RRAS, COL7A1, RPL17, ANXA5, ZNF622, YWHAZ, FEZ1, RRAS2, LOX, MET, CCPG1, EPHB3, KANK1, PPP2R5C, CNN2, SLC1A5, USP3, CMIP, EEF1E1, SNTB2, PSMC5, SMARCD1, FANCI, ATP5IF1, ZEB2, DYNLL1, LRRC4B, MARCKS, FLNA, ATP11C, KIRREL1, HMGCS1, ARID2, DHX9, JCAD, ZNF326, SCRN1, DPYSL4, CAPN2, ZNF3, RBM5, FABP7, TRIM26, NIPSNAP2, TXNDC5, COPZ2, TGIF1, DDX17, WDR82, LRIG1, MVP, HMGN2, HDLBP, SF3A1, TPRG1L, ASPH, KHSRP, IKBIP, DNAJC21, FAM120C, SCPEP1, NT5DC1, EHHADH, LMNB1, ARL1, RTCA, ARHGAP18, LSM7, WWC2, SOX9, ARNT2, GBP1, PCK2, CTSL, KIF1C, PLEKHA5, RSF1, OSTF1, ARRB2, PNMA8A, PDCD10, WRN, ARID5B, PCOLCE, CASTOR2, DRG2, ADGRL3, COL18A1, RICTOR, PARVA, SKIC3, SRC, TPMT, KMT2C, SOX2, MEAK7, THBS1, PNN, PTPN14, ADNP, SLC16A7, SLC34A3, COLEC12, CBLB, RAB11FIP5, RPL10A, ATP7A, RPS20, KRT18, MYEF2, CBX3, DTNA, MLC1, HNRNPDL, TBC1D22A, PRP4K, BCAN, NIBAN2, LOXL2, BAG2, COPA, PDE4B, POLE, ZC2HC1A, TRIM28, BICD2, QKI, TRADD, GOT1, CUL4B, LASP1, DUSP3, TGFBI, REXO2, EHD2, MFAP1, NUDT1, WASHC1, RLBP1, TBC1D2B, EXTL3, PSMC4, STK24, MAPK14, TUFT1, RAB27A, S100B, PIP4K2C, SHC1, TRIM16, HPS3, LACTB, SLC39A14, CLIP1, SSH3, S100A10, ROBO1, VAMP5, CPNE2, MGAT4B, UAP1, GCC2, PAPSS2, MYOF, H1-2, SALL1, CUX1, SNX18, PELO, RAB32, IDH1, RPL11, PHC2, OXR1, HEBP1, SLC25A24, ACOT9, EHMT1, SMTN, KIAA1958, P3H1, BAIAP2L1, VPS26A, NXN, AGPS, RPS21, SLC16A3, NONO, GLIPR1, EHBP1L1, HNRNPD, LNPEP, ATG5, GLYR1, TANC1, ARFGEF1, AHNAK, EIF4ENIF1, RIOK2, NEDD4, CTIF, CASP8, PITRM1, HOMER1, ATG16L1, RASSF2, CASP1, DCLK2, P4HA2, MTCL2, IRF2BPL, ZKSCAN1, DHX29, LAP3, ACTN4, ILK, ECHDC1, PRSS23, MAP3K1, POGZ, AKAP9, TMOD3, SYNJ2, MAP2, DAB2, UGDH, GLS, GAB1, HNRNPA2B1, NUDCD1, NEK7, PHF21A, PARP2, STK38, PRKCD, CHD7, HERC4, MYLK, GFM2, ARID1A, CBX5, IGFBP2, TNFAIP2, ANXA2, TGFB2, SMCHD1, MBD3, SLC7A5, CRTAP, RPA1, TARS1, PARP4, SYNE2, DOCK4, WARS1, RAD21, SLFN5, GBE1, DDX23, NNMT, SAFB2, GBP2, TF, CELSR2, CPSF1, TRIM21, CD2AP, SEC23IP, CYRIB, MYH9, MPZL1, KDM1A, TMT1B, FHOD1, TGFBR2, CGGBP1, RPS2, MALT1, PSME4, UACA, LAMB1, HIP1, ERAP2, PGRMC2, ITCH, PACSIN3, GMDS, KIF21A, FHL2, EDIL3, PFKP, VCL, ITGA1, TNS3, HNRNPU, FAM114A1, ANXA4, PTN, LACTB2, TMX1, BCL9, S100A11, ANXA11, CXADR, PHLDB2, SEPTIN9, RPL8, CAVIN1, WASHC3, PPCS, SMC5, GOPC, GTPBP1, OSBP, PLOD2
